Paper: PMC10706449
Source: Rummagene, which extracts columns of genes from supplementary tables. Genes are given as human symbols even where the study used another organism, and not in the table's order.

Column: cells-12-02742.nxml--Target_Gene
Caption: to the consequences resulting from general mitophagy defects or the identification of specific factors (**Table 2**)  The molecular effects of mitophagy in cancerParkinPINK1BNIP3NIXNIX knockdown significantly delays the progression of pancreatic cancer and improves survival rates in a mouse model of PDAC (pancreatic ductal adenocarcinoma)FUNDC1PGAM5AMBRA1DRP1MFN2
Genes (7): BNIP3L FUNDC1 BNIP3 MFN2 AMBRA1 PGAM5 PINK1
